Source: Rummagene, which extracts columns of genes from supplementary tables. Genes are given as human symbols even where the study used another organism, and not in the table's order.

Genes (5): FAT1, ME1, ME2, ME3, PCDHGB7
Column: v1.xml-Table_1-Sample

Paper: PMC13708782
